Gene lists read by software from the paper's tables and supplementary files (Rummagene). Names were converted to human gene symbols, whatever the organism studied; row order is not kept.

Genes (10): C6 C3 C5 PLAC8 SUPT20H C2 C4A C12orf57 C7 C9
Column: c-80-00407-sup4.pdf-13-Roridin_A; c-80-00407-sup4.pdf-13-Isororidin_A

Paper: PMC11299208
